Gene lists read by software from the paper's tables and supplementary files (Rummagene). Names were converted to human gene symbols, whatever the organism studied; row order is not kept.

Genes (90): AGAP3 ARRDC3 ATF3 ATP6V1D BTG1 BTG2 CCNH CCNL1 CCR7 CD69 CD83 CDCP1 CNOT6 COLQ CXCL8 DMKN DNAJB1 DUSP1 DUSP2 EGR1 EGR3 FBXO22 FCER1A FLT3LG FOS FOSB GPM6B GSTM1 GSTT1 H2AC16 H2AC17 H2AC18 H2AC19 H2AC20 H2AC7 H2AC8 H2BC13 H2BC14 H2BC15 H2BC3 H2BC5 H3C1 H3C10 H3C4 H4C12 H4C2 H4C5 H4C6 H4C8 HSD17B10 HSPA1A HSPA1B HSPB1 HSPH1 ID1 ID2 IER2 IER5 JCHAIN JUN JUNB KLF4 MAFF MASTL MYADM NFKBIA NPTX2 NR4A1 PDE4B PHLDB2 PIGU PNP POLR3E PRKG1 PRSS1 PRSS3 PTGS2 RNASET2 SAT1 SLC2A3 SLC38A1 SOCS3 SPMIP8 TAGAP TMEM107 TMEM38B TRIB2 ZFAND5 ZFP36 ZNF559
Column: 13287_2021_2498_MOESM1_ESM.docx-0-sc-RNAseq_EGR1_cell_trajectory
Caption: Connected to cycle scoring deregulation in HSC according to age, EGR**1**  Additional file 1: Supplemental figure 1. Single cell expression analyses of markers belonging to the EGR1 cluster trajectory during aging of HSC. Supplemental figure 2. EGR1 cluster found on aging HSC trajectory is enriched in hematopoietic disorder signatures. Supplemental figure 3. EGR1 cluster found on aging HSC trajectory is enriched in immune disorder signatures. Supplemental figure 4. markers found to be up regulated in gene module of young HSC. Supplemental figure 5. single cell expression of markers found to be up regulated in gene module of young HSC. Supplemental figure 6. single cell expression of markers found to be up regulated in gene module of old HSC. Supplemental figure 7. cross batch normalization of human hematopoietic stem transcriptomes. Supplemental figure 8. Donor heterogeneity of EGR1 expression in human HSCs. Supplemental table 1. Best one hundred genes found to be significant on EGR1 cell trajectory inside human hematopoietic stem cells. Supplemental table 2. Best one hundred genes found to be differentially expressed by RNA-sequencing in dataset GSE104406 comparing young and old human hematopoietic stem cells. Supplemental table 3. Gene network connected in young HSCs turquoise module. Supplemental table 4. Gene network connected in old HSCs grey module

Genes (91): AHNAK ANPEP ANXA1 ARAP3 ARHGAP6 ARL4C B3GNT5 BCL3 BHLHE40 BHLHE41 BOLA1 BTBD3 CCDC9 CD48 CDH6 CDKN2AIP DCTN2 DDA1 DNAJB6 DYNLT1 ECHDC1 EFNA1 EGR1 EMP1 EZR FIGN FOSL2 GFI1B H2AC11 H2AC12 H2AC4 H2BC3 HIC2 HSPA2 IER2 ITGA2B JOSD1 KBTBD3 KLF10 KLF3 KLF6 LDLR LMNA LRIF1 LRP1 LTBP1 MICA MOK MYADM MYCN NFIL3 NR4A3 PDE1C PDE4B PER1 PHTF1 PIM3 PRKG1 PTS RAB11FIP1 RARA RASGEF1B RHOH SCD SCN8A SEC61B SELP SIK1 SLA SLITRK5 SOCS3 SRGN STEAP2 STK17B SURF6 SYAP1 TDRKH TEKT2 TMEM200A TP53INP1 TRIM68 TRPC6 TUB UBE2J1 USP42 VIM VPS37B ZNF2 ZNF230 ZNF33B ZNF616
Column: 13287_2021_2498_MOESM1_ESM.docx-1-gene

Genes (38): ADNP2 ATP2B1 BLOC1S2 DYNLT1 F11R FAM91A1 HIF1A HIPK1 HNRNPH2 KIAA0232 KLF6 MXD1 MYADM N4BP2 NDUFV2 PDE4B PPP1CB PPP1R2 RAB11FIP1 RELL1 RNF10 RNF125 RNF19A SEC61B SECISBP2 SIAH1 SKIL SLC2A3 SOCS3 STK17B SUB1 SYAP1 TES TP53INP1 U2AF1 UQCRFS1 VIM ZC3H15
Column: 13287_2021_2498_MOESM1_ESM.docx-2-gene_turquoise_YOUNG_HSCs

Genes (32): ABCC4 ABHD10 ANGPT1 CARD8 CDH7 DDX60 DUSP6 DYNLT5 EGR1 IER2 IL16 IL1B JUN LARP4B MICA MYB NFE2 PCYOX1 PRKG2 PTAFR PTGS1 RPA2 SELP TESPA1 THAP5 TMEM87B TNFSF10 UBE3B ZC3H6 ZNF253 ZNF33B ZNF470
Column: 13287_2021_2498_MOESM1_ESM.docx-3-gene_GREY_OLD_HSCs

Paper: PMC8296523
